Paper: PMC12727869
Gene lists read by software from the paper's tables and supplementary files (Rummagene). Names were converted to human gene symbols, whatever the organism studied; row order is not kept.

Column: 41467_2025_66097_MOESM4_ESM.xlsx-Tissue_Oncomine_Variants-Unnamed_10; 41467_2025_66097_MOESM7_ESM.xlsx-Supp_Figure_8-Gene
Genes (11): TP53, KRAS, FGFR3, ASXL1, SETD2, STK11, FBXW7, MET, SMARCA4, BRAF, ARID1A

Column: 41467_2025_66097_MOESM4_ESM.xlsx-Tissue_Somatic_Variants-Unnamed_17
Genes (153): JAK1, DDR2, FGFR3, SF3B1, PTPN11, TAL1, AXL, KMT2A, FANCC, KEAP1, FN1, EPHA7, NOTCH4, TPR, PDGFRB, POT1, MTOR, TRRAP, MET, EXT1, BMPR1A, ARID2, MAGI1, MSH2, KMT2D, CDH20, MUC1, POU5F1, ATRX, KDM6A, USP9X, CDK12, MBD1, ZNF384, PTGS2, SMAD2, AMER1, IGF2R, DCC, EP300, ABL1, RUNX1T1, SGK1, NIN, GATA3, CSMD3, JAK2, EPHA3, AFF3, RALGDS, ITGB3, BCL3, ITGA9, G6PD, EPHB6, BCL11A, AFF1, FGFR4, EPHB4, FGFR2, RAD50, NFKB1, FBXW7, ASXL1, BRAF, ATR, PLAG1, PBX1, ARID1A, PRKAR1A, PKHD1, ADAMTS20, PTPRD, SYNE1, KIT, SMO, FLI1, ADGRL3, BCL11B, KNL1, PAX7, STK11, FGFR1, TP53, LRP1B, MCL1, AURKC, AKAP9, MN1, IRS2, RAF1, MMP2, ITGB2, KDM5C, CD79B, EPHB1, AKT3, CREBBP, DST, PTPRT, EGFR, GUCY1A2, BTK, MRE11, MPL, SMARCA4, NUMA1, SETD2, ERBB3, BLM, KDR, IGF1R, PDGFRA, RNF213, APC, CDKN2A, MYCL, PIK3CD, KMT2C, GRM8, NLRP1, TLR4, PIK3C2B, NTRK1, XPO1, RARA, SEPTIN9, TGFBR2, FZR1, FLT4, ATM, FLCN, BCL10, CDH11, FLT1, TNK2, ADGRA2, NOTCH1, MYB, PIK3R1, COL1A1, NTRK3, MYH11, IRF4, NCOA1, ADGRB3, ZNF521, ALK, MTRR, TRIP11, SDHA, ERBB4, NKX2-1
